Gene lists read by software from the paper's tables and supplementary files (Rummagene). Names were converted to human gene symbols, whatever the organism studied; row order is not kept.

Genes (26): CCL2, MNS1, MET, CCN2, SPP1, TIFA, NANOG, BCL2A1, RGS2, CCL5, MXD4, RANGAP1, FOS, BUB1, ICAM1, VEGFA, MYD88, SOCS2, TACC3, ZFP36L2, PLK1, CXCL11, IL6, CDC25C, MRAS, ACTA1
Column: medi-104-e43476.nxml-Table_1-Gene

Paper: PMC12303475
